Paper: PMC8414800
Gene lists read by software from the paper's tables and supplementary files (Rummagene). Names were converted to human gene symbols, whatever the organism studied; row order is not kept.

Column: fcell-09-730475.nxml--Gene
Caption: were predicted to be associated with OC. We listed the top 20 genes in **Table 1**  Top 20 predicted genes associated with ovarian cancer (OC)TEAD2PCSK1MTRRH6PDEIF2B2SOX5NNMTMIR324MIR33BTBPL2
Genes (9): AGTR2, ARTN, ATF1, HS6ST1, KCNJ11, PKD1, TBL2, TM4SF4, WDPCP

Column: fcell-09-730475.nxml--Gene_1
Caption: were predicted to be associated with OC. We listed the top 20 genes in **Table 1**  Top 20 predicted genes associated with ovarian cancer (OC)TEAD2PCSK1MTRRH6PDEIF2B2SOX5NNMTMIR324MIR33BTBPL2
Genes (8): EIF2B2, H6PD, MTRR, NNMT, PCSK1, SOX5, TBPL2, TEAD2
